Paper: PMC6092684
Source: Rummagene, which extracts columns of genes from supplementary tables. Genes are given as human symbols even where the study used another organism, and not in the table's order.

Column: mmc8.xls-Sheet1-Unnamed_1
Caption: Table S7. Primers for qRT-PCR, Related to Figures 5 and 6
Genes (38): CCL3, CXCL1, OAS1, IFITM1, STAT1, CXCL5, CXCL14, CCL7, CCL20, CXCL3, CXCL2, CCL1, IFNA1, CCL5, OASL, CCL24, IFNA2, MIF, IFNG, CXCL6, RSAD2, CXCL8, MX1, CCL2, IL6, IFIT1, IFNB1, IL1B, TNF, CCL4, CCL8, IFNL1, IFNL3, CCL15, CXCL16, CCL23, CCL13, IFI44
